Paper: PMC11007120
Source: Rummagene, which extracts columns of genes from supplementary tables. Genes are given as human symbols even where the study used another organism, and not in the table's order.

Column: supplementary_table_bbae151.xlsx-sTable_7-sTable_7_Comparison_of_copy_number_alterations_among_TNBCs_with_high_and_low_promiscuity
Genes (1445): A1CF, AADAC, AADACL2, ABCA3, ABCC11, ABCC12, ABCC3, ABCC4, ABHD10, ABHD13, ABHD8, ABI3, ABTB1, ABTB3, ACAA2, ACACB, ACAD10, ACAD11, ACAD9, ACER1, ACP3, ACP5, ACSBG2, ACSF2, ACTL9, ACTR1A, ADAMTS10, ADCY5, ADCY9, ADD3, ADNP2, ADORA1, ADPRH, ADPRHL1, ADRA2A, AGAP1, AGAP6, AGPS, AGTR1, AHSP, AKAP8, AKAP8L, ALDH1L1, ALDH2, ALDOA, ALG1L2, ALKBH2, ALKBH7, AMDHD2, ANAPC7, ANGPT4, ANGPTL4, ANGPTL6, ANK3, ANKLE1, ANKRD10, ANKRD13A, ANKRD24, ANKRD30A, ANKRD40, ANKRD40CL, ANKUB1, ANO8, ANTKMT, AP1M1, AP1M2, APBA3, APOBEC4, APOBR, ARHGAP11A, ARHGAP11B, ARHGAP12, ARHGAP31, ARHGDIG, ARHGEF18, ARHGEF7, ARL3, ARL8A, ARMC5, ARMH3, ARPC3, ARPC5, ARRDC2, ARRDC5, ARSD, ARSF, ARSH, ARSL, ARX, ASAH2, ASAH2B, ASB18, ASCL4, ASF1B, ASPHD1, ASTE1, ATCAY, ATG3, ATG4D, ATG5, ATP11A, ATP1B3, ATP2A1, ATP2A2, ATP2B4, ATP2C1, ATP4B, ATP6V0C, ATP6V1A, ATP9B, ATR, ATXN2, ATXN2L, AXIN1, B3GNT3, B4GALT4, BABAM1, BAIAP3, BAMBI, BBIP1, BCKDK, BCL7C, BEND3, BEST2, BFSP2, BICC1, BMF, BOC, BOLA2, BOLA2B, BRAP, BRD4, BRME1, BST2, BTG2, BTLA, BTRC, BUB1, BUB1B, C10orf53, C10orf95, C12orf76, C16orf54, C16orf78, C16orf82, C18orf21, C18orf32, C18orf63, C19orf38, C19orf44, C19orf53, C1QTNF8, C1orf21, C20orf202, C20orf96, C3, C3orf22, C3orf52, CA10, CACNA1A, CACNA1G, CACNA1H, CACNA1S, CALR, CALR3, CAMSAP2, CAMSAP3, CAPS, CARM1, CARS2, CASKIN1, CASP14, CASR, CBLN1, CC2D1A, CCDC124, CCDC138, CCDC14, CCDC154, CCDC159, CCDC6, CCDC63, CCDC7, CCDC78, CCDC80, CCL25, CCNF, CCNY, CD19, CD200, CD200R1, CD200R1L, CD209, CD2BP2, CD320, CD70, CD80, CD86, CD96, CDC16, CDC37, CDIPT, CDKN2D, CDV3, CEBPA, CEBPG, CELF4, CELF5, CEMP1, CEP55, CERS4, CFAP92, CHAD, CHAF1A, CHAMP1, CHCHD6, CHERP, CHI3L1, CHIT1, CHRNA7, CHST13, CHST2, CHST8, CHTF18, CIAO3, CIB3, CISD1, CLCN7, CLDN10, CLDN6, CLDN9, CLEC17A, CLEC4G, CLEC4M, CLN3, CLPP, CLRN1, CLSTN2, CLYBL, CMKLR1, CNBP, CNDP1, CNDP2, CNEP1R1, CNN1, COL1A1, COL4A1, COL4A2, COL5A3, COL6A5, COL6A6, COMMD2, COPS7B, CORO1A, CORO1C, CORO7, CORO7-PAM16, COX17, COX6A2, CP, CPA3, CPAMD8, CPB1, CPNE4, CRB3, CREB3L3, CREBBP, CREM, CRLF1, CRY1, CSNK2A1, CSRP1, CSTA, CSTF2T, CTDP1, CTF1, CTIF, CTNNA3, CTXN1, CUEDC2, CUL2, CUL4A, CUX2, CXXC1, CYB5A, CYP4F11, CYP4F12, CYP4F2, CYP4F22, CYP4F3, CYP4F8, DAND5, DAO, DAOA, DAPK3, DCAF15, DCT, DCTPP1, DCUN1D2, DDA1, DDX39A, DDX54, DDX59, DECR2, DEFB125, DEFB126, DEFB127, DEFB128, DEFB129, DEFB132, DENND1C, DHPS, DHX9, DIPK1C, DIPK2A, DIRAS1, DKK1, DLX3, DLX4, DNAJA2, DNAJA3, DNAJB1, DNAJB8, DNAJC13, DNAJC3, DNASE1, DNASE1L2, DNASE2, DNM2, DNMT1, DOC2A, DOCK6, DOHH, DPCD, DPP9, DRC10, DRD3, DTX1, DTX3L, DUS3L, DUSP5, DYM, DZIP1, E4F1, EAF2, EBI3, ECI1, ECSIT, EDAR, EDEM3, EEF2, EEFSEC, EIF2A, EIF2AK4, EIF3C, EIF3CL, EIF3G, EIF5A2, ELAC1, ELAVL1, ELAVL3, ELL, ELOB, ELOF1, ELOVL3, ELP2, EME1, EME2, EPAS1, EPC1, EPHX3, EPN3, EPOR, EPS15L1, EVI5L, F10, F2RL3, F7, FAHD1, FAM110A, FAM117A, FAM13C, FAM162A, FAM216A, FAM32A, FAM9A, FAM9B, FAN1, FARSA, FBN3, FBRS, FBXL12, FBXL15, FBXL16, FBXL19, FBXO15, FBXW4, FBXW9, FCER2, FCHO1, FDX2, FEM1A, FGF8, FHOD3, FICD, FIMP1, FKBP1A, FKBP8, FLYWCH1, FLYWCH2, FMN1, FMOD, FOXN4, FRA10AC1, FSD1, FSIP1, FSTL1, FUS, FUT3, FUT5, FUT6, FZD8, FZR1, GADD45B, GADD45GIP1, GALNT1, GALR1, GAS6, GATA2, GBF1, GBP1, GBP2, GBP3, GBP4, GBP5, GBP6, GBP7, GBX2, GCC2, GCDH, GDF15, GDPD3, GET3, GFER, GIPC1, GIPC3, GIT2, GJD4, GK5, GLIS2, GLTP, GLUL, GNA11, GNA15, GNG13, GNG7, GNGT2, GNPTG, GP9, GPATCH1, GPN3, GPR108, GPR156, GPR171, GPR176, GPR18, GPR180, GPR183, GPR25, GPR37L1, GPR87, GPT2, GRAMD1C, GREM1, GREP1, GRK1, GRK7, GRTP1, GSG1L, GSK3B, GTF2B, GTF2F1, GTF3C1, GTPBP3, GTPBP8, GYG1, GYG2, H1-10, H1-8, HACE1, HACL2, HAGH, HAGHL, HAUS8, HBA1, HBA2, HBM, HBQ1, HBZ, HCFC1R1, HDGFL2, HDIP1, HEG1, HGD, HIRIP3, HLTF, HMG20B, HMOX2, HNRNPM, HOOK2, HPS3, HPS6, HS3ST4, HS3ST6, HSBP1L1, HSD11B1L, HSD3B7, HSH2D, HSPBAP1, HVCN1, ICAM1, ICAM3, ICAM4, ICAM5, IDH3B, IER2, IFI30, IFT122, IFT140, IFT70A, IFT81, IGFALS, IGFN1, IGSF10, IGSF11, IL12RB1, IL21R, IL27, IL27RA, IL32, IL4R, ILDR1, ILF3, INAVA, ING1, INO80C, INO80E, INSL3, INSR, IPMK, IQCB1, IQCN, ISCU, ISY1, ISY1-RAB43, ISYNA1, ITFG1, ITGA3, ITGAD, ITGAL, ITGAM, ITGAX, ITGB1, IVNS1ABP, JAK3, JCAD, JMJD8, JUNB, JUND, KALRN, KANK2, KANK3, KAT7, KAT8, KATNIP, KBTBD12, KCNG2, KCNIP2, KCNN1, KCTD10, KCTD13, KCTD5, KDM4B, KEAP1, KHSRP, KIAA1328, KIF14, KIF21B, KIF22, KIF5B, KLF1, KLF13, KLF15, KLF2, KLHL26, KPNA1, KRABD5, KREMEN2, KRI1, KXD1, LAD1, LAMC1, LAMC2, LAMP1, LAT, LAX1, LBX1, LDB1, LDLR, LGI1, LGR6, LHX5, LIG4, LIMS1, LIMS3, LIN28B, LIPG, LMF1, LMNB2, LONP1, LONP2, LRG1, LRP3, LRRC25, LRRC58, LRRC59, LRRC8B, LRRC8C, LRRC8D, LRRC8E, LRRTM3, LSM4, LSM7, LUC7L, LUC7L3, LYL1, LYZL1, LYZL2, MALL, MAN2B1, MAP1S, MAP2K2, MAP2K7, MAP3K8, MAPK3, MAPK4, MAPK8IP3, MAPKAPK5, MAST1, MAST3, MATK, MAZ, MBD1, MBD3L1, MBD3L2, MBD3L3, MBD3L4, MBD3L5, MBD4, MBL2, MBNL1, MBP, MCF2L, MCM2, MCOLN1, ME2, MED12L, MED26, MEFV, METRN, MEX3C, MFSD12, MGLL, MICOS13, MID1, MIX23, MLLT1, MLST8, MMAB, MMP25, MOCOS, MPG, MPND, MPV17L2, MPZL1, MRI1, MRO, MRPL27, MRPL28, MRPL3, MRPL34, MRPL4, MRPL54, MRPS34, MSLN, MTLN, MTMR10, MTPAP, MTRES1, MUC13, MUC16, MVK, MVP, MXI1, MXRA5, MYBPH, MYCBPAP, MYL11, MYL2, MYLK, MYLK3, MYO16, MYO1F, MYO1H, MYO5B, MYO9B, MYOG, N4BP1, NAA50, NACC1, NALF1, NANOS3, NCF2, NCLN, NDUFA11, NDUFA7, NDUFB10, NDUFB4, NDUFB7, NEK11, NETO2, NFATC1, NFATC2IP, NFIC, NFIX, NFKB2, NGFR, NHERF2, NHLRC4, NIBAN1, NIBAN3, NLGN4X, NME3, NME4, NMNAT2, NMRAL1, NOLC1, NOP56, NOTCH3, NOXO1, NPHP1, NPHP3, NPL, NPM3, NPPC, NPRL3, NPW, NR1I2, NR2E1, NR2F6, NR5A2, NRP1, NRSN2, NRTN, NSFL1C, NSMCE1, NTHL1, NTN3, NUBP2, NUDT16, NUPR1, NWD1, NXNL1, NXPH3, OAS1, OAS2, OAS3, OCEL1, ODAD3, OGA, OGDHL, OLFM2, OPTC, OR10H1, OR10H2, OR10H3, OR10H4, OR10H5, OR1F1, OR1I1, OR1M1, OR2C1, OR2Z1, OR7A10, OR7A17, OR7A5, OR7C1, OR7C2, OR7D2, OR7D4, OR7E24, OR7G1, OR7G2, OR7G3, ORAI3, ORC6, OSBPL11, OSBPL6, OSTM1, OTUD7A, P2RY1, P2RY11, P2RY12, P2RY13, P2RY14, PALM3, PAM16, PAQR4, PAQR9, PARD3, PARD6G, PARG, PARP14, PARP15, PARP9, PCCA, PCID2, PCOLCE2, PCP2, PDCD4, PDE11A, PDE4A, PDE4C, PDE6C, PDE6D, PDIA2, PDIA5, PDK2, PDPK1, PDSS2, PDYN, PEPD, PEX11G, PFN2, PGAP6, PGLS, PGLYRP2, PGP, PGPEP1, PHB1, PHETA1, PHKA2, PHKB, PHKG2, PHLDA3, PHLDB2, PHOSPHO1, PHYHIPL, PIAS4, PIGQ, PIK3R2, PIK3R4, PIN1, PIP5K1C, PITX3, PKD1, PKMYT1, PKN1, PKN2, PKP1, PLA1A, PLBD2, PLCXD2, PLGLB2, PLIN3, PLIN4, PLIN5, PLOD2, PLS1, PLSCR1, PLSCR2, PLSCR4, PLSCR5, PLVAP, PLXNA1, PLXND1, PNPLA4, PNPLA6, PODNL1, PODXL2, POGLUT1, POLA1, POLL, POLR3K, POPDC1, POPDC2, POPDC3, PPAN, PPAN-P2RY11, PPEF1, PPFIA4, PPP1CC, PPP1R12B, PPP1R9B, PPP4C, PPRC1, PPTC7, PRAM1, PRDM1, PRDM4, PRDX2, PRELP, PREP, PRKACA, PRKCE, PRKCSH, PRKG1, PRKX, PROZ, PRR14, PRR22, PRRT2, PRSS21, PRSS22, PRSS27, PRSS33, PRSS36, PRSS41, PRSS53, PRSS8, PSD, PSMF1, PSPN, PTGER1, PTGR3, PTPN7, PTPRS, PTX4, PWP1, PYCARD, PYDC1, QPRT, QRSL1, QTRT1, RAB11B, RAB11FIP3, RAB20, RAB26, RAB3A, RAB3D, RAB40C, RAB43, RAB6B, RAB7A, RAB8A, RABEP2, RAD21L1, RAD23A, RAD9B, RANBP2, RANBP3, RAP2B, RASA2, RASA3, RASAL1, RASAL3, RAVER1, RAX2, RBCK1, RBFA, RBM19, RBM20, RBM45, RBMXL1, RBP4, RCSD1, RDH8, REEP3, RETN, REX1BD, RFX1, RFX2, RFX4, RGL1, RGL3, RGPD3, RGPD4, RGPD6, RGS11, RGS16, RGS8, RGSL1, RHBDF1, RHBDL1, RHO, RHOT2, RIC8B, RLN3, RNASEH2A, RNASEL, RNF13, RNF151, RNF2, RNF40, RNF7, RNPS1, ROPN1, ROPN1B, RPH3A, RPL17, RPL18A, RPL22L1, RPL36, RPL3L, RPN1, RPRD1A, RPS2, RPS28, RPUSD1, RS1, RSAD1, RSPO4, RTBDN, RTN4IP1, RUSF1, RUVBL1, S1PR2, S1PR4, S1PR5, SAFB, SAFB2, SALL3, SAMD1, SAMD14, SART3, SAXO5, SBK1, SCG5, SCML4, SCRT2, SDCBP2, SDS, SDSL, SEC22A, SEC61A1, SEC63, SELENOT, SELPLG, SEMA5B, SEMA6B, SEPHS2, SERP1, SETD1A, SEZ6L2, SFXN2, SGCA, SGTA, SH2B1, SH2B3, SH2D3A, SH3GL1, SH3RF3, SHCBP1, SHCBP1L, SHD, SHFL, SHOC2, SIAH1, SIAH2, SIDT1, SIN3B, SIRPA, SIRPB1, SIRPB2, SIRPD, SIRPG, SIRT6, SKA1, SLC12A8, SLC15A2, SLC16A9, SLC1A6, SLC25A23, SLC25A36, SLC25A41, SLC27A1, SLC35A5, SLC35B1, SLC35E1, SLC35G1, SLC39A3, SLC39A6, SLC41A3, SLC44A2, SLC49A4, SLC5A2, SLC5A5, SLC5A7, SLC66A2, SLC7A10, SLC7A14, SLC9A9, SLC9D1, SLX1A, SLX1B, SMAD2, SMAD4, SMAD7, SMARCA4, SMC3, SMG7, SMNDC1, SNAPC2, SNPH, SNRNP25, SNRPB, SNX3, SNX4, SOBP, SOWAHC, SOX1, SOX12, SOX21, SOX8, SPACA7, SPAG9, SPATA20, SPC24, SPICE1, SPN, SPNS1, SPOP, SPPL2B, SPSB3, SPSB4, SRBD1, SRCAP, SRL, SRP14, SRPRB, SRRM2, SRXN1, SSBP4, SSH1, SSTR5, ST6GAL2, STAP2, STK35, STS, STUB1, STX10, STX1B, STX4, STXBP2, SUCNR1, SUFU, SULT1A1, SULT1A2, SULT1A3, SULT1C2, SULT1C3, SULT1C4, SVIL, SVOP, SWSAP1, SWT1, SYCE2, SYDE1, SYNGR3, TAC4, TAGLN3, TAOK2, TBC1D10B, TBC1D20, TBC1D24, TBL3, TBX6, TBXA2R, TCF15, TCHP, TCTN1, TECR, TEDC2, TEDDM1, TEKTIP1, TEKTL1, TELO2, TEX29, TEX55, TF, TFAM, TFAP4, TFDP1, TFDP2, TGDS, TGFB1I1, TGM3, TGM6, THBS1, THOC6, THOP1, TICAM1, TIGD7, TIGIT, TIMM13, TIMM21, TIMM29, TIMM44, TIMMDC1, TIPE1, TJP3, TLCD3B, TLE2, TLE5, TLE6, TM4SF1, TM4SF18, TM4SF4, TM9SF2, TMC2, TMCC1, TMED1, TMEM108, TMEM119, TMEM183A, TMEM204, TMEM205, TMEM219, TMEM221, TMEM38A, TMEM39A, TMEM59L, TMEM74B, TMEM9, TMEM92, TMIGD2, TMPRSS7, TMPRSS9, TNFRSF12A, TNFSF13B, TNFSF14, TNFSF9, TNNI1, TNNT2, TNPO2, TOB1, TOPBP1, TP53TG3, TP53TG3B, TP53TG3C, TPCN1, TPGS2, TPM4, TPRA1, TPSAB1, TPSB2, TPSD1, TPSG1, TRAF7, TRAP1, TRAPPC5, TRH, TRIB3, TRIM42, TRIM72, TRIM8, TRIP10, TRIR, TRMT1, TRMT1L, TRPC1, TRPM1, TRPV4, TSC2, TSC22D2, TSEN15, TSHZ1, TSPAN16, TUBB4A, TUBGCP3, TUFM, TXNL4A, TXNRD3, TYK2, U2SURP, UBA5, UBA52, UBAC2, UBE2D1, UBE2I, UBE2T, UBE3B, UBL5, UBXN6, UGGT2, UHRF1, UNC13A, UNG, UNKL, UPF3A, UPK1B, UQCC4, UROC1, USE1, USHBP1, USP30, VASN, VAV1, VCX, VCX2, VCX3A, VCX3B, VKORC1, VMAC, VPS29, VPS35, WAC, WDR24, WDR5B, WDR83, WDR83OS, WDR88, WDR90, WFIKKN1, WFIKKN2, WIZ, WSCD2, WWTR1, XAB2, XG, XPNPEP1, XPO6, XRN1, XYLT2, YIPF2, YJU2, YJU2B, YPEL3, ZBED2, ZBTB20, ZBTB38, ZBTB7A, ZBTB7C, ZCCHC3, ZDHHC23, ZEB1, ZFR2, ZG16, ZG16B, ZGLP1, ZIC1, ZIC2, ZIC4, ZIC5, ZNF121, ZNF136, ZNF148, ZNF174, ZNF177, ZNF20, ZNF200, ZNF205, ZNF213, ZNF236, ZNF24, ZNF248, ZNF25, ZNF263, ZNF266, ZNF267, ZNF281, ZNF317, ZNF326, ZNF333, ZNF33A, ZNF343, ZNF358, ZNF37A, ZNF396, ZNF397, ZNF407, ZNF414, ZNF423, ZNF426, ZNF433, ZNF438, ZNF439, ZNF44, ZNF440, ZNF441, ZNF442, ZNF443, ZNF48, ZNF490, ZNF491, ZNF516, ZNF554, ZNF555, ZNF556, ZNF557, ZNF558, ZNF559, ZNF559-ZNF177, ZNF560, ZNF561, ZNF562, ZNF563, ZNF564, ZNF57, ZNF597, ZNF598, ZNF625, ZNF627, ZNF629, ZNF646, ZNF652, ZNF653, ZNF668, ZNF688, ZNF689, ZNF69, ZNF699, ZNF700, ZNF709, ZNF747, ZNF75A, ZNF763, ZNF764, ZNF768, ZNF77, ZNF771, ZNF785, ZNF791, ZNF799, ZNF80, ZNF823, ZNF843, ZNF844, ZNF846, ZNF878, ZNRF4, ZSCAN10, ZSCAN30, ZSWIM4, ZXDC
